Paper: PMC6557840 (part 1 of 7)
Gene lists read by software from the paper's tables and supplementary files (Rummagene). Names were converted to human gene symbols, whatever the organism studied; row order is not kept.

Column: 41598_2019_44924_MOESM2_ESM.xlsx-Protected_I1_D27-ENSEMBL_ID
Caption: baseline gene expression values were unavailable and were imputed in a gender-specific manner (Fig. S**1**)  Supplementary Dataset 1
Genes (2475): N4BP1, STEEP1, ARHGAP35, DKC1, PHAX, NRCAM, EIF3I, RPL23, ZNF622, MRFAP1L1, BCL11A, FBXO42, ARPC5L, SYF2, TMEM102, SH3PXD2A, NSMCE3, PADI2, CD63, MAP4, B9D2, COX5B, STT3A, MAGED2, KLHL20, DNAJA1, NCOR1, CD3D, NOL6, SNRPD3, CFD, MED26, STK16, ANXA5, MDC1, SAR1A, PIN1, SPINT2, PLEKHF2, DIAPH1, MED13, TFCP2, SYNGAP1, OGA, SKI, SYT2, LCK, USP24, RNF213, KRAS, SLC25A5, ATL2, PSMB1, DIP2C, RTCB, PSMC4, TRERF1, EWSR1, RPS28, KCNJ15, RUNDC1, CD2, ZMIZ1, ZNF594, GAB1, ZFAND2B, CRACR2A, ACVR1, ATP5F1C, GNL1, FCN1, CCDC107, SLC45A4, C1GALT1, ZNF189, PABPC1, NDUFC1, AUH, SPATA20, ACADVL, STXBP4, LAS1L, RPL13, POFUT1, ADA, ATP5PD, RHOT1, KDELR3, ST3GAL1, KLRC2, HNRNPA3, FNDC3B, CCDC125, RAB11FIP4, PTPRJ, TMCO1, SLC44A2, CREBBP, ECI1, PAN3, GZMA, PHF21A, SARS1, VBP1, KANSL3, CSNK1G2, ZFP14, H3C11, SRSF7, CCDC22, TMED8, KHDC4, PHF11, KCNS1, TFEB, QARS1, EP400, SORT1, NEK9, B2M, TMEM69, EIF4E3, RC3H2, CORO1C, CYBC1, CD27, SPARC, HOOK3, MYD88, TRUB2, FAM219B, DUSP5, FAM32A, SCRN2, MCM3AP, CRYBG1, USF1, AKR1C3, AIRIM, VPS26C, NRDC, HLA-DMB, TBC1D10C, SNED1, RPL36AL, CPNE1, IL24, EXOG, LOC102724594, FH, CD5, BTBD9, TRMT10B, DNAJC13, PIEZO1, BOP1, WASHC2C, SLF2, SERPINB9, NOP53, CIAO2B, TMED4, TMEM138, CD274, SERINC5, CIITA, PLD3, DIABLO, ZNF264, CIAO3, TRIM62, TMEM230, ADRM1, MFSD1, GPR141, TMUB2, PHKB, NDUFS6, RNF40, ACAP1, BCAP31, PHF5A, CLSTN1, SPTLC2, SAMHD1, TLDC2, ZBTB34, PNN, SON, MTIF3, RABGEF1, TAF7, RPS20, NXPE3, SDHB, DDAH2, DOCK5, INSIG1, HDLBP, SUFU, DENND1A, NFYB, DEGS1, SART3, TRRAP, CALHM6, LSP1, SIPA1L1, PPP3CB, GAB2, BRMS1, GIMAP6, ZNF7, HLA-DRB5, ZNF445, CD9, FOXO1, DUSP11, AQP3, RPS10, TRMT13, MTIF2, MDM4, CLC, SEC63, UBXN7, RAN, UBR7, DDX50, TRAPPC9, PAQR8, HNRNPA0, CMPK2, PPIA, ATG2B, TOMM20, GSKIP, UBE2Q1, ZNF263, PGM2L1, TMEM164, KCTD12, DRAP1, RPL13A, MTCL2, SETD5, DCAF13, BDP1, CTNNBL1, HEG1, NDUFB8, PPP1R15B, PWP1, COQ6, S1PR3, TKT, DHRS9, YBX1, IL1R1, KIAA0930, NUP153, TSPYL1, APBB1IP, ATG101, PAPSS1, ZMYND19, TSC1, ABHD2, SPDL1, LILRB2, ARHGEF12, HTR2B, CCR5, HNRNPH3, ARID3B, HIP1R, FKBP14, OGT, COPZ1, SCAMP1, NOG, NLRP1, SERPINB8, CHMP2A, GEMIN6, IQSEC1, MRPS34, CC2D2B, CD82, EEF2KMT, ZFP36, BCS1L, TRMT1, IER3, DDX49, ABCC1, H2AC8, SF3A3, PUS3, PTPN23, JMJD1C, TNRC18, DOCK8, BRWD3, DYNLL1, PUM2, PTPRCAP, DHX16, ATL3, LRRC37A, SRCAP, ZNF33B, FIBP, LATS1, MTMR3, NDUFC2, EEF2, ARF1, RAD21, LYSET, S1PR4, RNF38, DDX41, RGCC, NDUFB7, MAD1L1, CACNB4, HMGN1, TCP11L2, SORL1, FBXL17, HIPK1, SETD2, ITGAV, NCOA6, BOD1, EMC1, ADIPOR2, SLC25A43, SMAP2, MCM5, RBBP9, FAM76A, MTERF1, AMER1, ZNHIT1, RC3H1, IFI6, LSM5, MTA2, TBC1D1, GRHPR, MYL6, EIF4A2, BCLAF1, DDX28, ATXN1, PPP1R21, SVIL, BCL6, SERBP1, TMEM205, H2AC17, RPL10A, RNF187, NSUN5, RPL30, COX6B1, UNC93B1, GRAMD4, OASL, OTUD7A, RERE, CD2BP2, PAK2, PHTF1, CPSF7, LNPEP, PRELID1, RNF113A, STAT3, F8, FRG1, CBX4, H2BC4, BTK, VSTM1, CHMP7, MTSS1, ERP29, ZNF516, NR2C2AP, TGIF1, XRN1, AUP1, CLNS1A, ZNF615, ZFP30, TAF12, BORCS5, ST8SIA4, RAB5B, C1GALT1C1, VPS13D, RILPL2, ZNF785, RPL15, HIBCH, MICB, PANK4, UXT, RAB1B, NOP10, UBAP1, LIMS1, IDS, ERAP1, ATP5PB, HLA-DQB1, RPRD2, WBP11, KIF1B, ACVR2B, GALNT10, MAP4K4, ODR4, TPI1, FHOD1, TMSB10, RNF19A, PPP1R2, SP4, MEA1, HYCC2, CAD, MSL3, SF3B1, HUWE1, RBM34, SNRPB, RRP1, SOCS6, MORF4L2, CWF19L2, IRAK3, ENGASE, LST1, C6orf62, GPR132, DMXL2, CORO1A, UBR5, IKZF5, KEAP1, LONP1, ZNF121, PHF12, NOAZFP, PDLIM5, MEGF9, POLB, GLIPR1, DGCR6L, FYB1, MARF1, PAPSS2, RNF181, CYTH2, TPM3, CCT2, NEB, SNU13, IRF2BPL, TRIM25, BCLAF3, SH3BGRL2, COA4, AMMECR1, YTHDF2, FAM174A, ASAP1, ASMTL, MPHOSPH8, SUGP1, POLR2G, SGK1, CTSH, MRFAP1L2, GNPAT, RPL19, RHOB, NUDT13, ARID2, ZNF318, VPS72, CLK1, ORMDL3, BLVRB, ANGEL1, TOMM22, COA1, CCT8, AAK1, GIMAP1, PPIG, MBD4, FLOT1, GPS1, ITPRID2, RNF214, GYPA, ELMOD2, CACNA1E, RPL35, PRPS1, ZNF22, ZNF350, UFM1, PSMC2, DDB1, PPL, DGKG, BMP2K, MASP2, SP110, RPS4X, RPS24, ATMIN, RBP7, TNRC6B, HINT1, NDUFA12, ADAM17, NOSIP, GZMK, SUGT1, RIPOR3, PML, SRD5A1, CBX6, PCDH12, RDH13, TRAF2, MSH3, PDLIM7, EPHB1, SSRP1, TAOK1, RPS25, SLC30A7, PRRC2A, POLR1C, ZNF141, CAAP1, IGBP1, RBAK, NFS1, MED11, PPP4C, CYP27A1, NPIPB4, OBI1, SMCHD1, NTAN1, HMG20B, ANGPT2, POLR2A, FAM220A, PITPNA, PEF1, SELENOH, UQCRC2, ZNF146, MRPL21, NINJ2, AMPD3, STMN3, ALMS1, LTB, MAN2C1, RIPOR2, FAHD1, TMEM272, LRCH1, ZBTB44, TLN1, PYCARD, UBE3B, POLE3, RUNX1, VMA12, CCR4, ZFP36L2, EVI2A, TIMM13, CCT3, PRRC2C, H4C11, ABL2, CLASP1, GTF3C4, USP34, LCP2, CD244, UBXN1, LARP4B, C1QBP, NUCB1, SMG7, ZNF746, CC2D2A, MTF1, RANBP1, NDEL1, U2AF1, GFPT1, CEACAM1, MOAP1, PPP1R11, HMGN4, B3GAT3, ARFGEF1, CDR2, SLC31A2, CANX, GDAP2, BIN1, MRPL33, LRRC37A2, NFE2L3, EFR3A, MTOR, PSMB4, RAB2B, TRIM44, RPL41, SMARCC1, RING1, ETV6, FAABTP, RCOR1, KIF13B, NFKBIB, FUCA1, CBX5, DTX3L, EIF3F, BCL2L13, DIAPH2, NAXE, DHX38, CS, PEAK1, HAX1, ABT1, PPP1R18, PHF10, YIPF6, STIM1, KDM6B, MIDEAS, CXXC1, DNASE2, SPTAN1, SF1, STON2, ZNF101, PPP1CA, FUZ, CRNKL1, PYGB, GHITM, MCM2, TRAPPC2L, MRPS15, PHYKPL, FARP1, HSD17B10, KCTD5, EIF3E, CD72, SUMO2, EXO5, MROH1, HDGFL2, INO80B, PNRC2, PCYOX1L, TMED1, PCYT2, FNDC9, XRRA1, TRAM2, SOS2, KLF7, TMEM204, NELL2, SAV1, CBL, NEURL4, MXD3, SLC9A9, GTF2F2, RTN4, CASP3, GOSR1, MRPS9, LDHB, TRIM39, CLTA, PLN, REST, ALDH5A1, HMGB2, TPM4, PRKAR2B, THOC6, KLC4, ARL14EP, IRF4, TUFM, USP9X, SMCR8, LRRFIP1, NUAK2, RPS9, CIAPIN1, SCYL2, ELOC, TAS2R3, NEDD8, RAF1, ITPKC, VMA21, ABCC3, MAML1, CAMTA2, MYCL, RPS18, EAPP, DNASE1L1, TAGAP, PALS1, TRANK1, CLTC, ZMYM4, BLCAP, ZDBF2, PGBD4, WDR83OS, TAF10, PRKD3, ZNF217, THUMPD3, ARMCX6, SPDYA, MTMR10, HDAC1, SLC25A6, TIMM44, FBXW5, SUSD6, PSMD9, ZNF256, CD247, TIMM23, KIF13A, KMT2B, TCL1A, PRDX2, OTUD4, PRPF31, IDH3G, GMFG, PKNOX1, SOWAHD, RFXANK, RBMS1, UBQLN2, CDC42BPB, ZNF236, RSBN1, SREBF1, LMLN, GALK1, AP2B1, HSPA8, CCAR2, OXA1L, RANBP6, FAM120B, UQCRC1, RACK1, RB1, GTF2E1, PIK3C2B, ASPH, KBTBD6, KLF3, DPYSL2, NDUFAF3, ELAVL1, EIF2B1, ZFYVE26, ABCF3, WWP1, FEM1A, GTF2I, KMO, ANKRA2, CEP68, HTT, COX6A1, GPR155, NFYC, LYSMD1, SEPHS1, MRPL37, RFC2, FUS, CREB5, TM9SF3, NPIPA1, RPS12, NSMCE4A, SLC39A7, CDC123, HPSE, RHOC, IMPA2, NOTCH2NLA, PRDX1, COMT, HADHA, REV3L, TRIM23, SQSTM1, BAX, CLDND1, OSGEP, FBXO11, VPS13B, RMI1, ACP5, WASF2, TWNK, GSDMB, MED14, ELAPOR1, RPL22, C9orf78, TMA7, EIF4A1, PAGR1, HYLS1, RCC1L, STK3, KICS2, CCR2, SLC25A12, PRPF19, ALDOA, FCHSD2, API5, F11R, DCTN4, AIDA, TOMM6, PRKCB, WDR5B, PDZD2, RPL11, IL10RA, NPM1, RABL6, DPP7, NCOA2, PUM1, MPG, AP4E1, RPL34, TNFRSF25, ZBP1, ZSCAN30, RPL3, FMNL1, PARK7, SSH1, SERTAD1, MBOAT7, NDUFS4, MAN2B1, RBM14-RBM4, CDYL, ANKZF1, COA5, MID1IP1, NDUFS3, RAB9A, BUD31, NARS1, MED12L, FIS1, WDFY2, SHOC1, STMP1, ATP5MK, ZNF808, KDM5B, YIPF1, PET117, MAPK13, CHUK, PLXNC1, CARD19, ARHGAP26, POLDIP2, SEMA7A, PRPF8, ARMC2, PCED1A, MATK, ZFP90, FAM120A, RPS6KA5, MAP2K5, KBTBD8, LAT2, DCPH1, EIF2B5, TAB3, SEPTIN1, EIF6, ZNHIT6, N4BP2L2, NUDT22, EIF2AK2, EIF4A3, CACTIN, UBE4B, DOK3, GALNT4, SARAF, ZNF395, GNS, PACS1, SLTM, SLFN14, H1-4, DNAJC3, GAPT, SYNRG, PSMC3, RNF111, RNF24, CDK5, ZFR, ZNF830, HELZ2, HM13, MDH1, ADI1, FASLG, BAZ2A, ZNF75A, CALM2, ELP5, TRMT10A, MIEF2, DHRS3, CCT5, KIAA0040, LRP1, BST2, BATF, COPS4, TSPO, S100A8, UBE2R2, PITPNB, ATP10D, PIH1D1, MTCH2, PNKD, HLA-DRB1, MRPS18A, LMTK2, SSNA1, GID4, HDGFL3, MR1, XIAP, RNF5, EIF4EBP2, ISY1, UQCC3, SPOCK2, ATP6V0B, FAM162A, KAT6A, TAF13, MANF, ACAA1, RAB31, FKBP5, NAPG, SNX27, RASGRP4, WNK1, PPP1R14B, PYGO2, NUP160, ARCN1, RBM28, PREX1, CD79B, CTBS, SLX4IP, FOXN3, PARP12, AARS2, TEX261, COPE, CCR3, ACO1, SURF1, C11orf21, MED15, OXLD1, RPL18, TMEM184B, WWC3, ABTB1, BEST1, STARD7, NAT1, WASHC2A, DARS1, DTYMK, B3GALT6, DOK1, ABI3BP, YPEL3, COG6, DCTN6, SSR4, PHB1, TRAK1, DNAH17, KDM1B, ZNF655, HEATR1, MACROH2A1, CHCHD2, EEF1A1, KARS1, NOC2L, SNRPN, CSF3R, PLEKHO1, GIT2, NOMO3, CDAN1, PDCL, GPR52, MRPL28, STK11, DNAJB11, CEP41, BABAM1, GAB3, PFDN5, JRKL, EOLA1, ZNF280D, MARCHF5, ATP5F1B, WRAP53, AHSA1, USP45, TMEM203, ANAPC11, UBE2K, PPTC7, MLLT10, ATP2B4, HERC5, PPP1R8, GSTP1, ATP7A, HAGH, GNLY, GLB1, SMIM8, PPP3R1, MRPS12, CD48, ATP13A3, TMEM183A, CD52, LSM4, ENO1, REX1BD, PSME1, HLA-DOB, TGM3, ATP8B1, SNX17, NCAPH2, PHC3, TIGD7, RALGAPA2, KMT2C, DVL1, GPHRA, CCNL2, CASS4, ZNF148, ADAR, HNRNPAB, TNFRSF1A, TTC9, MRPL51, MAF1, EMP3, GPR18, COXFA4, NDUFA11, MRPL57, EDF1, TMEM123, FRMD4A, AKR7A2, TOMM7, ASXL1, CLIC1, GRIP1, LAT, RPL38, TNFSF14, BCL7C, ZNF557, TREML2, KPNA5, SRI, CD86, UFC1, NFAM1, ANTKMT, ANKRD52, LRRC40, KIAA0319L, DGKE, MYDGF, HAUS7, CEBPZ, CNOT1, ATG16L2, COA3, PLXNA4, IGF2R, TBCB, RAB20, DUSP23, STX3, C1RL, C1orf50, VPS28, OXSR1, IKZF1, ICAM2, ENTPD4, STEAP4, RNF114, LRR1, CRIP1, FLII, INO80D, CRTC3, OXCT1, COX4I1, APAF1, TIPE2, EIF4H, ARL2BP, ZNF438, EPHA1, CLIP1, LEMD3, EBNA1BP2, NGDN, RAP2B, NAAA, LPP, DCP2, TULP4, GALT, CARD8, LEF1, HACD3, IL15, PLEK, GPR107, ETHE1, POLR1E, PIP5K1A, QTRT2, DENND6A, SLC25A11, CFAP70, RRP1B, RBBP4, TLR8, KLHL9, DNAJB1, RRP9, EIF3G, USP5, TLK2, BCL2A1, WWOX, PDZD11, AP2S1, ZNF776, SREK1, TRIP12, VSIG4, ZC2HC1A, YLPM1, ERBB2, GOLGA1, TRIO, RPL36, ATG14, SRGAP2, NOL12, MOCS3, AURKAIP1, SUPT3H, TRPM6, MAGEF1, EFHD2, SPG11, CLYBL, IGF2BP2, DOP1B, DYSF, ASNSD1, TUBGCP3, DNAAF9, UROD, TBL3, JTB, DENND3, LAMTOR4, ALG10B, PSMA7, RAMAC, GANC, KRTCAP2, GNB1L, PRKAB1, ATP6V1G1, MRPS21, MRPL9, RASGRP3, CLMN, FAM153A, RASSF5, NDUFA6, PLCL2, ISCU, CTBP2, MOGS, MAP3K5, SKAP2, B4GALT1, MRPS5, RPS6, ETFB, ROGDI, FCGR1A, RPS5, IFIH1, CFP, ATP5MC3, ZC3H15, DNHD1, FBN2, SH3BP5L, CDK19, NSMCE1, RSL1D1, PSMB8, RSKR, ZNF468, MYOF, SIRT2, LRCH3, SAMTOR, USP7, IPO7, BEX4, CSGALNACT1, VRK3, CXCR4, WLS, RPLP0, KRT23, KLHDC8B, PRKCA, NPC1, P4HA1, WIPF1, TAL1, AMACR, PRRG4, GK3, RBMXL1, SCPEP1, C15orf61, NDUFA1, GOLGA7, MED22, ANKRD6, CHST15, SGPP1, ARLN, RAB28, EIF4G3, MAP3K14, AVIL, FAM13A, FIP1L1, DAD1, PATL1, CD24, ATP5F1A, LSM7, CARD9, NEK6, PHC2, CMTM2, GRK3, POU2AF1, DENND5A, CD300E, TXNL4A, SNX14, STMN1, LRRK1, DPP3, RPL14, ARHGAP17, RAB39A, ZNF605, AKR1B1, PSMD7, IK, HERC3, AFF1, ARID1B, INTS11, CD8B, SRRM2, TNIP2, SIRPA, PPP1R10, CXCR2, TTLL5, SRF, HLA-DPA1, TGFA, ASL, APPL2, PRDM2, RIPK1, RIMKLB, ZMPSTE24, UCP2, VKORC1, PPP2R2A, ERI1, ZNF652, CDIN1, EML2, XPO5, NSA2, TLR2, CD55, CWF19L1, POGZ, DDX19B, CETN2, ACSS3, COMMD3, DDIT4, NAA38, CDK5RAP3, CTSB, SLIRP, SYNE3, SH3BP5, IFNAR2, DHX15, ANXA2, BRD4, GIMAP2, PDAP1, RIF1, TOMM5, NBEAL2, NOL4L, PRKCSH, CARHSP1, LRRTM2, SF3B6, RAB27A, NOP2, MRPL43, MAL, TRA2A, YRDC, PLB1, RLF, VAV1, GCC1, KCTD9, PHF14, SSR2, SIK3, NID1, RPL7, WDR6, CHMP6, UBR3, LMO4, SSBP1, UBA3, EGLN1, TMEM9B, INTS3, HECA, SRPK2, UBN1, HNRNPA1, CD38, CSNK2A2, CCNJL, GZMB, VDAC1, EP300, CHMP5, ASPRV1, NPIPB13, GPX1, NUCLEOLIN, BRD3, ERC1, ADGRE3, ZMAT3, NEDD9, RPL8, GCLC, LY86, RTF2, SHMT2, RFX3, AFTPH, COPS8, TINF2, CSF2RB, HLA-DMA, AGO1, DOK2, HSPA1L, SLC22A15, DOT1L, PWP2, AFG3L2, GPSM3, CTBP1, CILK1, PSMB7, BTG2, ANXA7, ERVW-1, PTGS1, SDHC, HIPK2, NOTCH2, CDC37L1, PEBP1, MCM3, BRAF, TRAPPC3, SCUBE3, RPL29, EIF3D, RBM47, TACC1, ARHGEF40, MRPL50, C3orf38, PCNX1, LYAR, SEC11C, ZFP36L1, ZCCHC2, PDK3, AAMP, PRC1, RIGI, GTPBP10, GBF1, VPS53, SYNCRIP, NGRN, UBE2D1, CTCF, BCL9, BTAF1, LDAF1, C6orf120, ATP5MG, ITGB7, RBM25, SEC31B, POLR2K, OAS3, SKIC3, KLRD1, WHR1, DIP2A, P2RY13, FUOM, TMEM131, NOMO1, SENP3, MRPL55, ESF1, AHCYL2, CLP1, GGCX, RNF169, TPCN1, MYO1D, EEF1B2, SLC75A1, BDH2, MRPL54, POP1, CCDC59, ZFTRAF1, MAPKAP1, ZNF681, TMEM11, NELFE, ENTPD1, INSYN2B, PLEKHM1, PBXIP1, ATP6V0A1, ANKRD17, CES2, ZNF600, FERRY3, VPS37A, UQCR11, FDPS, MED19, DDOST, ERI3, HSP90AB1, GNA13, MEGF11, CENPB, EIF3H, SYNJ1, RASSF3, ZFYVE1, TRUB1, MARCHF6, CCNI, RREB1, BRK1, PASK, SLF1, CPD, ACCS, RPS6KA3, COX14, PDE5A, SETD3, CHI3L2, MOB3C, PLEKHG6, HAUS6, SSBP2, ATP11A, SESN3, ACTR5, KREMEN1, PSMC1, PLRG1, MED13L, BTN2A2, EPS15L1, RPS3A, S100A9, UBL5, NIPBL, RPS27, PARP16, DMXL1, IRF2BP2, RAB7A, NDUFA13, RPL6, DAP, KCNH7, TMC8, MNDA, KCNB1, ADAT2, CAPG, STX7, RWDD3, LARP1, RECQL, PPIL3, LRPAP1, CAT, MIF, DDX60L, KDM3B, NUFIP2, STAT5B, FBXO21, FOXJ3, NMD3, LMAN2, GSS, KIF22, PICK1, YY1AP1, UBE2Z, CACNA2D3, NUMB, CUEDC2, ARHGAP4, NDUFB10, SLC12A6, SART1, KRI1, HDDC2, HNRNPC, NABP1, CSNK1A1L, NCOA4, NF1, AKAP8L, HACD2, H1-3, PDF, H2AC11, ALKBH7, IFNAR1, BTN3A2, LYST, MEAF6, EEF1AKMT2, ZNF555, NPIPB12, GLUD1, RIC8A, UBR4, AK2, PEX1, PPM1A, ELP6, SRSF8, DCAF11, LGALS1, NDUFS8, BICRAL, DUSP2, TIMM29, RNF121, DDX55, S100P, TIAM2, MYO5A, RBMS2, MRPL32, ARIH1, JKAMP, MRGBP, JPT1, PARVG, TIGD6, FBXL13, HERC2, KLF11, PPRC1, PTPN1, SP100, CDC42, LSM1, PPP1R7, ARGLU1, TMEM121B, CEACAM21, PPIB, TNFSF4, FERMT3, DEF6, PPP3CA, EPG5, SIVA1, ATXN1L, DDX54, TET2, CYB561, MX2, SNUPN, PSME4, GATAD2B, CCDC97, U2AF2, RNASET2, ATG4B, TMX1, NDUFV2, GPATCH4, TMEM50B, CEP104, ZNF550, ATF4, SLC7A6OS, NCSTN, CTNND1, KTI12, NR6A1, SSR1, BLTP1, UFL1, ADARB1, ANXA11, ARID1A, SELENOK, KATNA1, SNRNP200, DPP8, ZNF862, ZNF496, AGO4, PIGX, NFAT5, SIPA1L3, MCRIP1, MFNG, SRSF9, AVL9, CAMK1, ALKBH3, TANC2, ZNF544, RNF7, IQGAP1, APH1A, RNF175, PODXL, CDC37, STK24, ASXL2, SSH2, KDM3A, ARL17B, PPBP, RPS15A, RPS13, RNF139, CEBPZOS, MSN, RPL24, PSMD4, FPGT, TMEM208, YIPF2, BUD23, RABEPK, UBP1, CDC42EP3, PLEKHM3, ANKRD26, TTC38, SEC31A, CSTF2T, UGGT1, PEX16, RPS19, IDH2, THBS1, LUC7L3, CFAP298, SNX18, PTCD2, SIPA1L2, AKR1A1, BTBD1, FTSJ3, CD164, NAV1, IL6R, TEPSIN, RPL4, FBL, SEC24D, BMPR2, HMBOX1, SLC27A3, CLN3, UBN2, CASC3, RUVBL2, FOXK1, PKN1, LIMD2, DSC2, ID2, ZCWPW1, APRT, RBM43, GPR82, MUS81, SPTLC1, JAK3, LOC400499, MAP1LC3B, UBXN2B, OMA1, RUVBL1, RTKN2, PSMB5, TBL2, ELK1, SMIM19, MMP25, TMED9, RPS11, LOC122539214, AUTS2, HRH2, EVI2B, EXOSC7, BORCS6, IL2RG, STAU1, TMEM87B, SLCO3A1, RPS3, KLHDC3, TUSC2, SANBR, ENAM, PLCG2, CDC34, DRG1, SDHA, ARL4C, DUS3L, CAMLG, RPS7, SNAPC1, FAM8A1, CUX1, CCL5, NATD1, TMEM144, NCBP2AS2, HMGN3, RNASEH1, ADGRG3, TACO1, ANXA6, TMEM63A, LTBP1, MSH2, RXRB, KY, IRS2, CSTA, CCT7, ARMCX3, MYSM1, LYN, PDCD6IP, ZEB1, C9orf72, GPR183, PARPBP, ZNF230, MZT2B, BAZ2B, RDH14, CHMP4A, RNH1, SFT2D2, ZC3H11B, ZNF585A, CDYL2, FASTKD4, LRRN2, NR2C1, SIT1, TOP1, SF3A1, GZMH, EMC7, LHFPL2, TSR2, STT3B, SREBF2, HIF1AN, DOCK4, GABPB1, TESC, PLAUR, FBXL6, HLA-DOA, SEMA4D, UBAC1, FOXJ2, TSC22D4, WDFY3, RRN3, CDK12, GOLM2, METRNL, PSMB9, THAP11, EEF1G, PGS1, DUS1L, ANKH, MS4A14, MAFB, ERN1, R3HCC1, SERGEF, FAU, DNAJC17, ATXN2, PPM1G, SAP30BP, GYG1, RAB30, TAGLN2, RMP64, ZMAT2, CBX3, VPS33B, ARHGDIB, ALPK1, OXNAD1, MED12, PDIA6, POMT1, C12orf57, STK10, PARP14, SERTAD2, FARSA, YJU2, MIER1, POM121C, HIKESHI, GNPTG, KCNN4, CBFA2T3, PRR5L, RAB34, KANSL2, ACOX1, RHOT2, ZNG1C, ZNF211, LRRC37B, VAPA, FGGY, SNW1, SCAF4, CZIB, RABEP2, ILF2, SNX19, MYOM1, POLR1H, MRPL20, ASF1A, NME2, EFTUD2, ARPC3, IDH3B, AP1S2, SLC1A4, NAIP, ZNF133, JAZF1, ACSL1, RASGEF1A, RPTOR, RCSD1, POU2F1, SPSB3, MECP2, XPO7, CALR, GSK3B, SPTY2D1, TP53I11, SBF2, TLE3, TLR4, CD68, SMYD3, PHB2, GNAQ, EDEM1, PTGS2, UTP11, TTLL4, TGFBR1, PEX12, TBCC, ZC3H7A, MS4A1, GTPBP4, RPL35A, TSR3, RHOBTB1, CD180, ZCCHC17, MCC, HDC, PIK3CB, CAMK2G, ZNF81, PDCD6, PSME2, GPANK1, MRPL39, ARL8B, POLR3C, RPS6KA4, USB1, CARD6, CRELD2, DYNC1H1, SCRG1, ANKUB1, FES, R3HDM2, LFNG, SLC9A8, PLIN4, HIPK3, RPS14, TRIM28, TRNAU1AP, RBM10, PALLD, ENY2, ZNF407, RASGRP2, TXNL4B, KMT2A, RPP25L, SPNS1, SGPL1, PRKCE, PKN2, RTL5, NT5C2, MTPN, SNRPD2, WDR1, H1-2, USP4, NUDT3, AFF4, PRKACB, RABAC1, RPL10, CLEC4A, BUD13, KLF16, HELZ, RBM26, MDN1, GAPVD1, MAPK8IP3, STUB1, TRIR, AGK, TPRA1, TLK1, KAT5, ASB7, FAM193A, CCL4, PHC1, FPR2, KMT2E, PRDX5, MGAM, UBB, GIMAP7, ARF3, AP1G1, MPZL1, MFAP1, MAGEH1, SNAPC5, VDAC3, TMEM128, BACH2, ADNP, PROK2, SF3B5, IFT70A, RPSA, NDUFV1, HDDC3, BECN1, USP32, TEP1, NUDT16L1, HPS6, ATP6V1A, CXCL8, TTN, SCML4, RAB14, SH3GLB2, ZZEF1, TSEN15, PTAFR, GFUS, INF2, CYREN, DEK, PPP2R5E, IPO8, HLA-DQA2, XRCC6, ALG13, SMARCE1, ZAP70, EIF3B, CCS, RPL9, PARL, RBM33, LAPTM5, ARF5, LBH, CFAP410, FAM117B, DUT, DCP1A, TSLIG3B, KPNA4, DUSP3, ATRAID, PTK2B, GAPDH, AMPD2, ZBTB14, FADD, TMEM45B, DUSP16, TMEM120B, PPIH, UNC50, TNFRSF14, MBD2, PIK3CG, PER2, TECPR2, KDM1A, IFI35, ATOSB, KIAA0319, GPSM2, VPS33A, CDK6, IFT57, DAB2, GRPEL1, E2F3, ATP6V1E1, NMRAL1, EIF4E, GLG1, CDK4, SLC50A1, RBMX2, ZEB2, CYB5R1, TMOD1, RILP, STAT2, H2AJ, ALYREF, IMP4, MLF2, RPS8, MRPL34, MIIP, CFAP20, MBNL3, LZTR1, NPEPPS, FMN1, SECISBP2L, STOML2, EEF1D, HLA-DPB1, BCL2, KIAA0232, TNS1, FCGRT, MYL12B, DNAH1, FYTTD1, EIF4B, PRKAG1, CSNK1G1, MAPRE2, YIPF3, MTMR12, MED30, TBC1D22B, KPNA1, RPL32, ZNF354C, MON2, PPA1, SEC24A, CLTB, AGO3, PLEKHA3, DPY30, HGSNAT, SYMPK, HNRNPA1L3, LUC7L2, DNM3, TMEM154, EXOC6, DPH7, MRPS23, ESR1, DHRS7, TBL1X, SP1, SLC20A1, KLF10, NME1, RPL31, ZBTB33, RPS26, CYFIP2, COL10A1, PDS5B, IL27RA, CCDC50, USP13, IFI16, SDF4, INO80, LRRK2, TPT1, ARRDC2, RPL27A, PSMD8, CLOCK, SLC25A46, SOD1, SUPT7L, NPIPB5, SRSF5, GPBP1L1, TPRG1L, DAPK3, UBE2S, TMSB4X, MYO1E, SUPT16H, IREB2, RPL39, PHKA2, HEATR6, MFAP3L, TMEM127, RPL26, CGRRF1, HELB, TMEM223, FAM168A, SMG1, ATP2A2, CYSLTR2, ARFGEF2, AREL1, ZNF66, ACTR1B, KCNE3, PARP9, MBD5, FXR2, ITGAX, ASB13, HAVCR2, BRF2, IKZF3, REPIN1, GABBR1, NAPEPLD, TCF25, GET3, EXOC6B, SRBD1, METTL17, WDR47, NIBAN1, C2CD3, TENM1, IMPDH2, EYS, ZKSCAN1, TP53BP2, UBA5, PNP, AQP9, THG1L, HLA-DRA, CDIPT, METAP2, RNF19B, PRKDC, IL16, BCL10, FOXO3, GALC, PRMT1, ARL6IP4, HNRNPF, JMJD4, SMAD5, MKLN1, ARHGEF11, KDM2A, SRP54, SAMSN1, GRAP, AP3S2, CUTA, CD300LF, TIMM50, GNL3, BOLA1, LSM6, SCAF11, PSMB10, RASSF2, C14orf119, NLK, UNK, UBR2, RAB22A, NOD2, MGAM2, C5orf22, RPL18A, RFTN2, VPS16, SETD7, NDUFAB1, FFAR2, LPIN2, SH2B3, ZFC3H1, MBP, CD59, GADD45GIP1, URGCP, TRIM66, RAD51C, CNPY2, MRPL23, HELQ, NCOA1, THYN1, ACVR1C, RPL7A, PPP1R12B, MZT2A, SMARCA5, UTP15, GTF2F1, CNNM4, MAP7D3, MCM7, PSMG3, AIP, ZNF687, FGR, RHOQ, FBXL20, KMT2D, CALM3, NEIL3, HLA-E, ZBTB20, PPIL2, REPS1, FNBP1, COA8, TOX, CFDP1, AP5M1, PHF23, UBASH3B, DOK6, GRWD1, B3GALT4, FCGR2B, ZNF595, RAB23, CHSY1, ECPAS, CRLS1, HDAC4, PLXDC2, TNKS2, DCUN1D1, EIF3K, MRPS18B, CR1, ADH5, ZNF440, MRPL30, FAM216A, RPS2, ISCA2, S1PR1, PRSS23, CCDC127, TAB2, TUBGCP4, DDX23, NUBP2, VPS50, JAKMIP1, GON7, YTHDF3, SECISBP2, ACAT2, LGALS2, ZNF169, CLCN5, KLHL8
